Paper: PMC9247831
Source: Rummagene, which extracts columns of genes from supplementary tables. Genes are given as human symbols even where the study used another organism, and not in the table's order.

Column: mmc17.xlsx-Table_S16-Table_S16_Validation_Ewing_sarcoma_cohort_exploratory_enrichment_analysis_Panancestry; mmc16.xlsx-Table_S15-Table_S15_Validation_Ewing_sarcoma_cohort_exploratory_enrichment_analysis_European
Caption: Table S16. Validation Ewing sarcoma cohort exploratory enrichment analysis (pan-ancestry)
Genes (40): APC, ATM, ATR, BAP1, BARD1, BLM, BMPR1A, BRCA1, BRCA2, BRIP1, CHEK2, DDB2, ERCC2, ERCC3, ERCC4, ERCC5, FANCA, FANCD2, FANCE, FANCF, FANCG, FANCI, FANCL, FANCM, MLH1, MSH2, MSH6, MUTYH, NBN, NTHL1, PALB2, PMS2, POLH, RAD51C, RECQL4, SLX4, SMAD4, STK11, TP53, WRN

Column: mmc12.xlsx-Table_S11-Table_S11_Discovery_pansarcoma_enrichment_analysis_Panancestry; mmc13.xlsx-Table_S12-Table_S12_Discovery_osteosarcoma_enrichment_analysis_Panancestry; mmc10.xlsx-Table_S9-Table_S9_Discovery_rhabdomyosarcoma_enrichment_analysis_European; mmc11.xlsx-Table_S10-Table_S10_Discovery_Ewing_sarcoma_enrichment_analysis_European; mmc9.xlsx-Table_S8-Table_S8_Discovery_osteosarcoma_enrichment_analysis_European; and 3 more
Caption: Table S11. Discovery pansarcoma enrichment analysis (pan-ancestry)
Genes (128): ABCB11, ACD, AIP, ALK, APC, ATM, ATR, ATRX, AXIN2, BAP1, BARD1, BLM, BMPR1A, BRAF, BRCA1, BRCA2, BRIP1, BUB1B, CBL, CDC73, CDH1, CDKN1B, CDKN1C, CDKN2A, CDKN2B, CEBPA, CHEK2, CYLD, DDB2, DDX41, DICER1, DIS3L2, DKC1, EGFR, EPCAM, ERCC1, ERCC2, ERCC3, ERCC4, ERCC5, ETV6, EXT1, EXT2, FAH, FANCA, FANCC, FANCD2, FANCE, FANCF, FANCG, FANCI, FANCL, FANCM, FH, FLCN, GATA2, GPC3, HFE, HMBS, HNF1A, HRAS, LZTR1, MAP2K1, MAP2K2, MEN1, MITF, MLH1, MPL, MSH2, MSH6, MTAP, MUTYH, NBN, NF1, NF2, NHP2, NRAS, NTHL1, PALB2, PHOX2B, PMS2, POLH, POT1, PRF1, PTCH1, PTCH2, PTEN, PTPN11, RAD51C, RAD51D, RAF1, RB1, RECQL, RECQL4, RET, RFWD3, RTEL1, RUNX1, SBDS, SDHAF2, SDHB, SDHC, SDHD, SETBP1, SH2D1A, SLC25A13, SLX4, SMAD4, SMARCA4, SMARCB1, SMARCE1, SPRTN, SRP72, STK11, SUFU, TERT, TGFBR1, TINF2, TMEM127, TP53, TRIM37, TSC1, TSC2, TSHR, UROD, VHL, WRN, WT1

Column: mmc6.xlsx-Table_S5-Unnamed_1
Caption: Table S5. Ewing sarcoma validation cohort pathogenic variants in DDR genes manually reviewed
Genes (19): APC, BLM, BRCA1, BRCA2, BRIP1, CHEK2, ERCC2, ERCC3, ERCC4, ERCC5, FANCA, FANCC, FANCM, MUTYH, NBN, PALB2, PMS2, RECQL4, WRN

Column: mmc7.xlsx-Table_S6-Table_S6_Ewing_sarcoma_trios_pathogenic_germline_variants_in_DDR_genes_manually_reviewed
Caption: Table S6. Ewing sarcoma trios pathogenic germline variants in DDR genes manually reviewed
Genes (19): APC, BLM, BRCA1, BRCA2, CHEK2, ERCC2, ERCC3, ERCC4, ERCC5, FANCA, FANCC, FANCG, FANCM, MUTYH, NBN, PMS2, RAD51C, RECQL4, WRN

Column: mmc4.xlsx-Table_S3-Table_S3_List_of_cancer_predisposition_genes
Caption: Table S3. List of cancer predisposition genes
Genes (141): ABCB11, ACD, AIP, ALK, APC, ATM, ATR, ATRX, AXIN2, BAP1, BARD1, BLM, BMPR1A, BRAF, BRCA1, BRCA2, BRIP1, BUB1B, CBL, CDC73, CDH1, CDK4, CDKN1B, CDKN1C, CDKN2A, CDKN2B, CEBPA, CHEK2, CYLD, DDB2, DDX41, DICER1, DIS3L2, DKC1, EGFR, EPCAM, ERCC1, ERCC2, ERCC3, ERCC4, ERCC5, ETV6, EXT1, EXT2, FAH, FANCA, FANCC, FANCD2, FANCE, FANCF, FANCG, FANCI, FANCL, FANCM, FH, FLCN, GATA2, GPC3, HFE, HMBS, HNF1A, HRAS, KIT, KRAS, LZTR1, MAP2K1, MAP2K2, MAX, MEN1, MET, MITF, MLH1, MPL, MSH2, MSH6, MTAP, MUTYH, NBN, NF1, NF2, NHP2, NRAS, NTHL1, PALB2, PDGFRA, PHOX2B, PMS2, POLD1, POLE, POLH, POT1, PRF1, PRKAR1A, PTCH1, PTCH2, PTEN, PTPN11, RAD51C, RAD51D, RAF1, RB1, RECQL, RECQL4, RET, RFWD3, RHBDF2, RTEL1, RUNX1, SBDS, SDHA, SDHAF2, SDHB, SDHC, SDHD, SETBP1, SH2D1A, SLC25A13, SLX4, SMAD4, SMARCA4, SMARCB1, SMARCE1, SOS1, SPRTN, SRP72, STAT3, STK11, SUFU, TERT, TGFBR1, TINF2, TMEM127, TP53, TRIM37, TSC1, TSC2, TSHR, UROD, VHL, WRN, WT1

Column: mmc5.xlsx-Table_S4-Unnamed_1
Caption: Table S4. Discovery cohort pathogenic germline variants manually reviewed
Genes (37): APC, ATM, ATR, BLM, BRCA1, BRCA2, BRIP1, CDC73, CHEK2, DICER1, ERCC2, ERCC3, FANCA, FANCC, FANCG, FANCI, FANCL, FANCM, MLH1, MSH2, MUTYH, NBN, NF1, NTHL1, PALB2, POLH, PTPN11, RB1, RECQL, RECQL4, SDHB, SDHD, SLC25A13, SLX4, TP53, TSHR, WRN
